Paper: PMC12719208
Source: Rummagene, which extracts columns of genes from supplementary tables. Genes are given as human symbols even where the study used another organism, and not in the table's order.

Column: mmc1.pdf-0-Antigen; mmc2.pdf-29-Antigen
Genes (6): CCL11 CD68 MBP MPO PECAM1 VIM
